Gene lists read by software from the paper's tables and supplementary files (Rummagene). Names were converted to human gene symbols, whatever the organism studied; row order is not kept.

Genes (8): ENTPD4, LRP3, MAB21L1, MYLK, RBM12, SKIC3, VARS1, WDR1
Column: jitc-2020-000848.nxml--Gene_mutation

Genes (6): ENTPD4, LRP3, MAB21L1, MYLK, VARS1, WDR1
Column: jitc-2020-000848.nxml--Unnamed_0

Paper: PMC7406109
